Paper: PMC5216929
Gene lists read by software from the paper's tables and supplementary files (Rummagene). Names were converted to human gene symbols, whatever the organism studied; row order is not kept.

Column: oncotarget-07-47127-s004.xlsx-DEGs-Supplementary_Table_3_The_results_of_differential_expressed_gene_analysis_between_IgM_MM_and_the_normal_samples
Caption: from the other MM types, showing subtle differences in gene expression (Figure 3b and **Supplementary Table 3**)
Genes (505): MT-ND2, CALML4, RGS1, GABARAPL1, FUT8, MAP4K3, ARF1, EMC7, PRDM5, DNAJB11, CR1, ZNF706, NDUFB5, CHID1, BANK1, MGST3, HYI, MT-CO2, COMMD3-BMI1, WDFY4, NDUFS5, CREB3L2, C18orf32, FCRL1, PDIA6, SLAMF7, FKBP11, MERTK, OST4, ANKRD37, WIPI1, STAT3, CTSC, FN3K, CYB561A3, KRTCAP2, SLC44A1, TSPAN33, VIM, SUB1, DPM3, TRAF5, ISCU, CIITA, INPP5D, GMIP, NT5DC2, TAF10, EVL, HMGN3, COX6B1, ERN1, INSR, PLEK, PLEKHA2, CHPF, RHOB, PAM, TMED10, PER1, SURF4, G6PC3, TRAM1, PFKP, SEC63, DAD1, RCN1, SRGN, LTB, NR4A2, GPR18, SLC1A4, LBH, FOSB, TTC24, TIPARP, FRZB, SOCS3, TRMT112, TENT5C, CD82, MRPL21, DUSP1, JTB, MDK, HOMER3, FBP1, CD37, PFDN6, MAFF, LILRB1, NR4A1, DNAJC1, MYH9, SCARB2, FKBP2, DBN1, HINT2, ATP6V1C2, S100A11, HIP1R, HLA-DQA1, SCAND1, NFIL3, TREML2, SRC, SMC1A, CKAP4, ATP5PD, BACH2, RHEB, CD81, CAMTA1, CUTA, RAB29, HLA-DMB, MARCKS, CTSD, S100A6, SAMD11, RAC2, AIM2, SRPRB, MACROD1, MEI1, NEB, PKIG, BEST1, NUCB2, GABARAP, IGF1, TBC1D10C, HLA-DRB5, H1-10, FTL, CDK2AP2, SPATS2L, CTHRC1, NDE1, GLA, B3GAT3, LTO1, PLEKHG1, SPCS1, NIBAN3, MLLT3, KDELR3, C3orf70, JAK1, GGA2, PET100, CYB561, KLF6, NDUFA11, TOB1, SCNN1B, GADD45A, RCSD1, H2BC21, S100A12, DENND6B, CCR6, EMILIN1, SAT2, SLA, RNASE6, UBA5, ARHGEF1, CDRT4, SEC11C, ARPC4-TTLL3, TMEM126A, SMIM26, PHPT1, JCHAIN, SPCS2, COMMD3, NDUFB1, CYFIP2, CD19, RPN2, MT-ND5, TXNDC5, MYDGF, RIPOR2, POU2F2, IRF4, METTL1, LY86, CTSF, PYCR1, CYBB, FAM174A, TIMP1, MAP4K4, DBNL, HID1, MT-ND4, TMED9, ITGB2, COX5A, FNDC3B, RUBCNL, PHYHD1, APOE, PREX1, IKZF3, LPAR5, BST2, CCL4, AMPD1, ALOX5, ACTN4, PLEKHF2, G0S2, RFTN1, TMED2, CHLSN, ATP6V0C, FNDC3A, KDELR2, RBIS, TMEM14C, COPE, PARVG, CD63, SMOC1, PXK, LYL1, LAT2, TMEM219, COX8A, HLA-DPB1, STARD5, CXCL12, STAT5B, CORO1A, METRNL, FNBP1, OSTC, LGALS9, DCK, CCNL1, UFC1, TMEM208, FAM53B, HSPA13, DUSP26, RASGRP2, SPINT2, MT-ND4L, TMSB4X, PLEKHH3, RFX5, SIGLEC10, GAPT, ADAM19, SORT1, VEGFB, FTH1, BCL7A, TSTD1, GSTM2, HEY2, FAM174C, TMC8, MYO1G, CADPS2, BLK, PIK3C2B, NOL3, RABAC1, SEL1L, MT-CO1, SIL1, CD22, SPAG4, KLF2, GAS2, GSTP1, ADM, CLPTM1L, TMA7, LAG3, HLA-DOA, RAB13, ALG2, HSP90B1, CHD3, CLEC2D, PIK3CD, CR2, SPCS3, ZFP36L1, CAMP, ATRAID, SLC44A2, SASH3, RRAGD, ZNF318, CD151, P2RX5, COX7A2, B9D1, CD40, LCP1, MT-ND6, CRELD2, UBC, STX7, KDELR1, PNRC2, PRDX5, NDUFC1, ATP5MK, PDIA5, SCIMP, FUCA2, NMRK1, NDUFS8, HSPA5, TRIB2, LMNA, PACSIN3, STAT6, FBXW7, EPB41L1, MT-ND3, EIF2AK4, CISD2, WDR83OS, KIF21B, ARF4, NDUFA3, RPS27L, NENF, ACTR3, SUN2, SDF2L1, GLT8D1, NCF1, MPEG1, NME4, SPIB, SEC61G, ITGA8, SELENOK, CHCHD10, THEMIS2, EDF1, DERL3, TXN, ALG9, H2BC12, BMP6, CREG1, CCNG2, MZB1, BMI1, TMEM147, SLC2A5, PELI1, DNAJC3, A1BG, SEC61B, UAP1, CD74, STAT5A, HDLBP, HLA-DQB1, ABR, TXNL4A, ROMO1, ALKBH7, MPC1, HHEX, JAK3, SLC5A2, MANF, RASSF2, PSENEN, TMEM59, SSR3, CKB, FGD2, HLA-DMA, ETS1, SELENOS, BIRC3, NEU1, BCL2L11, VKORC1, UBL5, PRDX4, IL4R, HSPB1, PEX39, ADAM28, ADM2, DNAJB9, RTN3, TXNDC11, CLEC17A, RAB26, ATP1B3, PPP1R2, ATP6V0B, DNAJC25, TMX2, RNF11, ANKRD44, GGH, UQCRQ, VPS37B, NLRC3, SERP1, IL6ST, ATP5ME, BTNL9, MT-ND1, ABHD14A, FOXH1, TRIO, ATP5PF, TIMP2, SORL1, HLA-DPA1, HM13, TOMM6, B2M, MT-ATP6, PTPRC, CCNH, PIGP, SEC61A1, DERL2, AFF3, DGKD, CCR10, TMCO1, HSD17B8, SLAMF6, ANAPC13, FOS, TRIB1, HLA-DQA2, QPRT, WNT5B, TBC1D7, ATOX1, TMEM131L, BRI3, SSR2, HERPUD1, P4HB, XBP1, POLR2K, METRN, CD72, ALG5, CD59, RPL36AL, NPC2, COTL1, PSAP, CLIP2, CCND1, PDLIM3, SLC39A7, DUSP5, SDC1, ERLEC1, CNPY2, CD1C, BFSP2, ALDH1L2, LARGE2, GCSH, IRF8, DEPTOR, LSM5, HLA-DRB1, TLR10, SIK1, SYK, LARP1B, SF3B5, MS4A1, SWAP70, MGAT5, ERGIC3, ATF3, MT-CYB, FOXO3, CCPG1, SLC35B1, HLA-DRA, NDUFA1, PAX5, RPN1, MIF, GNG5, MICAL3, TMEM258, SSR4

Column: oncotarget-07-47127-s003.xlsx-IgM08-Unnamed_4
Caption: bone marrow cells from two IgM MM patients and 10 other types of MM (**Supplementary Table 2**)
Genes (92): LAMC1, SIRPA, LRP6, RARS2, LAMA2, LCE1D, CILP2, OR51V1, EFCAB5, OR6Q1, RIC1, CDK11A, TBC1D3C, NEK3, CEP170, ADCY5, AKAP9, ABCA10, PDE4DIP, OR6B3, CYP2D6, NBPF14, MUC6, ATP6V1B2, NOTCH2, NFKB2, CYP1B1, PLIN4, IRF4, PPP2R5E, PCDHB8, ELFN2, KCNA6, VILL, CCND1, MAGEC1, SLC22A15, CT47B1, IGSF3, TM6SF2, PRAMEF11, MUC4, DIS3, ETS2, MST1, STT3B, NEFM, GOLGA8O, CYP24A1, ADGRB3, FBXL6, KRTAP4-6, CNOT4, PRSS41, PRSS3, URB1, CCNK, RHPN2, SLC25A6, ZNF658, HYDIN, KRTAP5-4, AGAP4, EPHA4, NCAN, NCOA1, CFTR, MIB2, MYO10, GOLGA6L9, TMEM132B, DTX2, GABBR2, AQP7, CCDC9, POTEF, TUBA3E, TMEM132D, LILRB5, ENTPD3, ANKRD36B, ZNF717, NAALADL1, ANKRD36, RIC8A, EBF3, WDFY3, CSF2RA, APOBR, RALGAPA1, GRIK2, GLUL

Column: oncotarget-07-47127-s003.xlsx-IgM13-Unnamed_4
Caption: bone marrow cells from two IgM MM patients and 10 other types of MM (**Supplementary Table 2**)
Genes (98): OR10G9, NUTM2G, NBPF10, DIS3, SPATA31A6, MUC4, AEBP1, TPTE2, PPIAL4G, SPDYE5, EPHA5, TAS1R2, HLA-A, UTRN, ABCC6, HLA-B, MAGEC1, ANKRD36, GPR37, ZNF705A, ACADVL, GREB1L, MUC6, BSN, UBXN7, HYDIN, CTAGE4, WHRN, TRIM71, CLEC11A, CLCN4, HRNR, OR2T3, GFRA1, MTOR, AGAP4, FBXW10, CES1, CCHCR1, HLA-DRB1, BRD4, KRAS, TBCE, SYT11, TNFAIP2, MYH6, POTEE, NOTCH2, FOXD4L6, GOLGA6D, NISCH, NHLRC3, MOCOS, LILRA6, LGALS9, SKA3, AGAP9, SPATA31F1, C7, GAB2, RPS6KA4, ASPM, TBC1D3C, CDC27, CYP2D6, FBXW10B, KRTAP5-8, ATP6AP1, FCGBP, MYO10, PDE4DIP, STAG2, ANKRD36B, ABCA12, NOS3, PRKRA, SULT1E1, BPIFB6, HSD17B13, LRRC37A3, ZDHHC8, TMEM150B, PDIA6, TBC1D3G, TSPAN1, NCS1, IGFN1, SEZ6, OR2H2, PCDHB16, CLEC18A, SPDYE1, NACAD, TBC1D3H, ABHD18, HLA-DQB1, SALL4, FLRT2
